Source: Rummagene, which extracts columns of genes from supplementary tables. Genes are given as human symbols even where the study used another organism, and not in the table's order.

Genes (99): A1CF GCKR MBD5 KDF1 ATP6V1B1 LRP2 TCF7L2 GOLPH3L MC4R TMEM18 HOXD8 UMOD FBRSL1 NSD1 VEGFA THBS1 CPS1 BICC1 SFMBT1 ESRP1 SHLD2 FGF5 MLXIPL SLC7A9 CHRNA5 DCDC1 NECTIN2 ZNF148 FTO RAI14 WDR1 TP53INP2 USP38 SLC22A7 ATXN2 HLF EEIG1 B4GALT1 PRKAG2 SLC22A11 MPPED2 IGF2 R3HDM2 BCAS3 ABCG2 NRG4 KLF15 CASP9 CLDN14 ERBB4 AAK1 RELA CPT1C HNF4G TMEM171 HAO2 INSR SPP1 NIPAL1 TRIM46 ARL6IP5 STC1 DDX1 NEO1 H4C3 ZNF518B SLC16A9 UNC5CL TSKS DACH1 MYO9A USP2 JAG1 SLC47A1 PDE4C SLC22A12 SLC2A9 HNF4A TECPR1 NRG1 KLC1 SLC17A1 TAT PNPLA3 RERG NBPF20 CYP1A1 RREB1 HMGB1 IGF1R KDM4B HNF1A UNCX CMIP NCOA7 CUBN DNAJC13 SKI MECOM
Column: Table_1.DOCX-0-Nearest_gene
Caption: one of the first- or second-degree related pair of participants with PI_HAT ≥ 0.125. **Supplementary Figure 1**  Click here for additional data file

Genes (158): PC UNCX NCOA7 CPT1C CYP1A1 DDX1 KLF15 FAM13A COMMD4 DR1 MTX2 ABCG2 UNC5CL GCKR HLA-DQA1 TOP1 FGF5 CMIP AAK1 ASAP2 GON4L MLXIP DMRTA2 FBXO34 CEP89 IGF2 SPTBN1 EMX2 AGMAT UHRF1 CENPP TRIM46 EEIG1 FTO FADS2 DACH1 SLC4A1 FBRSL1 HAO2 MYO9A SCAPER CAPN1 SNX4 KDF1 PDILT PTPRF FSIP1 ERBB4 FAIM2 TAT SLCO1B1 TFCP2L1 USP34 SLC2A9 INPP4B RNASEH2C GMDS SLC47A1 USP38 KLC1 SPARCL1 NFATC3 KLF10 STC1 BICC1 PRRC2B ARL6IP5 INSR OR12D2 QRICH2 B4GALT1 IGF1R PAX8 BNC2 TMEM18 ZSCAN31 ABCA1 GNAS PRKAG2 MACROD1 SLC16A9 DNAJC13 HNF4A VMP1 USP2 DCDC1 KLB NRG4 VEGFA IDH2 RPH3A MAST3 LRP2 SLC22A6 NINL NAA25 MC4R SLC22A7 DEFB131A SLC14A2 INTS7 TCF7L2 JAG1 BABAM2 PDE1A STT3B DPYSL5 NEO1 CLNK TFDP2 HNF1A CYTIP CPS1 MLXIPL HLF SLC17A1 CNIH2 ENSA MECOM TM4SF4 JMJD1C HEATR5B DHX38 WDR82 NRG1 BCAS3 ATP6V1B1 INHBC EEF1AKMT2 CUBN ATP8B3 SERPINF2 HNF4G RAI14 SHLD2 NCOA6 U2SURP TECPR1 CLDN23 HMGB1 VARS2 PLAAT2 PNPLA3 A1CF RREB1 MYL2 ATXN2 AIP CLDN14 ORC4 SFMBT1 BTN3A2 TMEM171 PRELID1 ZNF644 SLC22A12 FSHB TP53INP1
Column: Table_1.DOCX-1-Nearest_gene
Caption: one of the first- or second-degree related pair of participants with PI_HAT ≥ 0.125. **Supplementary Figure 1**  Click here for additional data file

Paper: PMC7889590
